Source: Rummagene, which extracts columns of genes from supplementary tables. Genes are given as human symbols even where the study used another organism, and not in the table's order.

Genes (21): HTRA1 MSI1 EXOSC9 PRKRA REL ATP2B1 FBXW7 ABHD10 SUCLG2 DECR1 RBMXL2 DUSP10 DST EMC2 DNAJC2 SLC35F5 INPP5B USP16 C1orf52 LCP2 YTHDF2
Column: v1.xml-Table_3-Unnamed_0

Paper: PMC7779721
